Paper: PMC11044596
Source: Rummagene, which extracts columns of genes from supplementary tables. Genes are given as human symbols even where the study used another organism, and not in the table's order.

Column: es3c10751_si_001.pdf-0-S14
Genes (7): RPS20 HTR1E RPS16 RPS28 RPS29 RPS23 RPS18

Column: es3c10751_si_001.pdf-1-S13
Genes (8): RPS27 RPS20 RPS28 RPS25 FAU RPS26 RPS23 RPS24

Column: es3c10751_si_001.pdf-2-S21
Genes (9): RPS28 FAU RPS24 RPS29 RPS27 RPS23 RPS26 RPS25 HTR1E
